Paper: PMC12116925
Source: Rummagene, which extracts columns of genes from supplementary tables. Genes are given as human symbols even where the study used another organism, and not in the table's order.

Column: JCMM-29-e70589.nxml-TABLE_1-Predicted_miR_486_5p_targets
Genes (15): ZNF740, GOLGA3, GLIPR2, FOXO1, RASSF3, CELSR3, RELT, MAML3, FOXP1, FGD6, NCOA6, MAVS, UBASH3B, ZNF37A, TNFSF4

Column: JCMM-29-e70589.nxml-TABLE_1-Unnamed_3
Genes (14): SRC, MTRES1, RHOBTB2, NABP1, ZFP91, EIF4EBP1, FMC1, SP2, LSM4, STK39, SPCS2, MTF2, ETV1, NDEL1
